Paper: PMC10951595
Source: Rummagene, which extracts columns of genes from supplementary tables. Genes are given as human symbols even where the study used another organism, and not in the table's order.

Column: mmc1.docx-1-Target
Genes (16): BDKRB1, CACNA1S, CD209, CD274, CD5L, CHRM1, DUSP1, GAPDH, IDO1, MYL4, NRXN2, RGS1, SCGN, SPINK5, TACR3, THBS1

Column: mmc1.docx-2-Gene_ID
Genes (15): BDKRB1, CACNA1S, CD209, CD274, CD5L, CHRM1, DUSP1, IDO1, MYL4, NRXN2, RGS1, SCGN, SPINK5, TACR3, THBS1
